Gene lists read by software from the paper's tables and supplementary files (Rummagene). Names were converted to human gene symbols, whatever the organism studied; row order is not kept.

Genes (5): COL1A1 COL3A1 COL6A1 DCN LUM
Column: mmc3.xlsx-Major_celltype-Unnamed_2

Genes (5): CCL21 ECSCR MMRN1 PKHD1L1 TFF3
Column: mmc3.xlsx-Major_celltype-Unnamed_3

Genes (5): CDH5 CLDN5 ENG PECAM1 QPCT
Column: mmc3.xlsx-Major_celltype-Unnamed_4

Genes (15): CCL3 CD160 CD2 CD247 CD3D CD3E CD4 CD8A GNLY GZMB KLRD1 KLRF1 NKG7 XCL1 XCL2
Column: mmc3.xlsx-Major_celltype-Unnamed_5

Genes (5): CD37 CD79A CD79B MS4A1 MZB1
Column: mmc3.xlsx-Major_celltype-Unnamed_6

Genes (13): AIF1 APOE C1QA C1QC CD14 CD1C CD68 CSF1R FCER1G LYZ MRC1 RNASE1 TYROBP
Column: mmc3.xlsx-Major_celltype-Unnamed_7

Genes (7): CD14 CD163 CPA3 HDC KIT TPSAB1 TPSB2
Column: mmc3.xlsx-Myeloidcells-Unnamed_2

Genes (8): CD101 CEACAM8 CXCL8 CXCR2 ITGAM NAMPT S100A8 SOD2
Column: mmc3.xlsx-Myeloidcells-Unnamed_3

Genes (5): CD1A CD1C CD1E CD207 FCER1A
Column: mmc3.xlsx-Myeloidcells-Unnamed_7

Genes (13): CCL19 CCL22 CCR7 CLIC3 FSCN1 GZMB IDO1 IDO2 IRF8 LAMP3 LILRA4 MARCKSL1 PHEX
Column: mmc3.xlsx-Myeloidcells-Unnamed_8

Genes (5): IL3RA IRF7 LILRA4 PACSIN1 TCF4
Column: mmc3.xlsx-Myeloidcells-Unnamed_9

Genes (20): ACP5 APOC1 APOE C1QA C1QB CCR7 CD68 CD74 CD83 FABP5 FOLR2 FPR1 HES1 ITGAM LYVE1 LYZ MMP9 RCVRN SPP1 VEGFA
Column: mmc3.xlsx-Myeloidcells-Unnamed_10

Genes (11): CCL3 CCL3L1 CD86 CXCL1 CXCL10 CXCL2 CXCL3 CXCL8 CXCL9 IL1B ISG15
Column: mmc3.xlsx-Myeloidcells-Unnamed_11

Genes (9): CHGA DBH HMX1 ISL1 NPY NTRK1 PHOX2B PRPH TH
Column: mmc3.xlsx-Tumor-Unnamed_1

Genes (8): CNP ERBB3 FABP7 FOXD3 MPZ PLP1 S100B SOX10
Column: mmc3.xlsx-Tumor-Unnamed_2

Genes (18): ATRX CHGB DBH DCX GATA2 HAND2 KCNQ2 MYCN NCAM1 NPY PHOX2A PHOX2B SCG2 SNAP25 STMN2 SYP SYT1 TH
Column: mmc3.xlsx-Tumor-Unnamed_3

Genes (5): ACTA2 COL1A1 COL1A2 EGFR FN1
Column: mmc3.xlsx-Tumor-Unnamed_5

Genes (10): ENO2 GAP43 GFRA3 MAP2 NEFM NEUROD1 NFASC RET ROBO1 ROBO2
Column: mmc3.xlsx-Tumor-Unnamed_6

Genes (13): CCL3 CD160 CD247 FCGR3A GZMB KLRC1 KLRC2 KLRD1 KLRF1 NCAM1 NCR1 XCL1 XCL2
Column: mmc3.xlsx-Lymphocytes_T_NK-Unnamed_1

Genes (8): CCL5 CCR7 CD27 CD28 IL7R S1PR1 SELL TCF7
Column: mmc3.xlsx-Lymphocytes_T_NK-Unnamed_2

Genes (10): A2M CD8A EOMES GNLY GZMA GZMH GZMK IFNG NKG7 PRF1
Column: mmc3.xlsx-Lymphocytes_T_NK-Unnamed_4

Genes (8): CD44 CXCR3 CXCR4 GNLY GZMA IFNG NKG7 PRF1
Column: mmc3.xlsx-Lymphocytes_T_NK-Unnamed_5

Genes (11): BTLA CTLA4 CXCL13 HAVCR2 ITGAE KLRB1 LAG3 PDCD1 TIGIT TNFRSF9 TOX
Column: mmc3.xlsx-Lymphocytes_T_NK-Unnamed_9

Genes (12): BATF CCR8 FOXP3 IKZF2 IL1R1 IL21R IL2RA LAYN RTKN2 TNFRSF18 TNFRSF4 TNFRSF9
Column: mmc3.xlsx-Lymphocytes_T_NK-Unnamed_14

Genes (9): CAPG CCR6 CD40LG CTSH FURIN IL23R IL7R RORA RORC
Column: mmc3.xlsx-Lymphocytes_T_NK-Unnamed_15

Genes (9): BHLHE40 CXCR3 GZMB HAVCR2 ICOS IFNG IGFLR1 ITGAE PDCD1
Column: mmc3.xlsx-Lymphocytes_T_NK-Unnamed_17

Genes (10): CCR6 CD37 CD79A CD79B FCER2 IL16 IL4R ITGB2 MS4A1 TCL1A
Column: mmc3.xlsx-Lymphocytes_T_NK-Unnamed_19

Genes (5): CD69 CD72 CD83 CD86 SELPLG
Column: mmc3.xlsx-Lymphocytes_T_NK-Unnamed_20

Genes (8): AIM2 CD27 CD274 CRIP2 FCRL4 ITGB1 SIGLEC6 TNFRSF13B
Column: mmc3.xlsx-Lymphocytes_T_NK-Unnamed_21

Genes (5): BTLA FCRL5 FUS IDO1 IFNG
Column: mmc3.xlsx-Lymphocytes_T_NK-Unnamed_22

Genes (5): AICDA IRAG2 MKI67 MME SUGCT
Column: mmc3.xlsx-Lymphocytes_T_NK-Unnamed_23

Genes (5): CD86 CD96 LGALS9 NECTIN1 NECTIN3
Column: mmc4.xlsx-L-Rs_in_Low-Unnamed_2

Genes (7): CADM3 CD28 CD96 HAVCR2 NECTIN1 NECTIN2 NECTIN3
Column: mmc4.xlsx-L-Rs_in_Low-Unnamed_3

Genes (49): ADM AGT ANGPT1 ANGPT2 ANGPTL1 ANXA1 AREG BAG6 BTLA CCL14 CCL3 CCL3L1 CCL5 FGF1 FGF2 GAS6 GRN GZMA HBEGF HGF IFNG IL16 IL34 IL7 LGALS9 MDK MIF NAMPT NGF NRG1 NTF3 PDGFA PDGFB PDGFD PGF PROS1 PRSS3 PTN SEMA3B SEMA3C SPP1 TGFB1 TNF TNFSF12 TNFSF13B TNFSF14 VEGFA VEGFB VEGFC
Column: mmc4.xlsx-L-Rs_in_MS_me-Unnamed_2

Genes (41): ACKR3 AGTR1 ALK AXL CALCRL CCR1 CD4 CD44 CSF1R EGFR ERBB3 F2R FGFR1 FLT1 FLT4 FPR1 HAVCR2 INSR KDR LILRB3 LRP1 MET NCR3 NGFR NTRK1 NTRK2 NTRK3 NUCLEOLIN PARD3 PDGFRB PLXND1 PTPRC PTPRZ1 SDC2 SORT1 TEK TNFRSF12A TNFRSF13C TNFRSF14 TNFRSF1A TNFRSF1B
Column: mmc4.xlsx-L-Rs_in_MS_me-Unnamed_3

Genes (20): AGT BTLA CALCR CRYGC EGF GRN HGF IL16 IL2 MIF NAMPT NGF PROS1 PTN SPP1 TNF TNFSF12 TNFSF13B TNFSF14 VEGFA
Column: mmc4.xlsx-L-Rs_in_MS_me-Unnamed_8

Genes (52): ADM ANGPT2 ANGPTL1 ANGPTL2 ANGPTL4 ANXA1 AREG CCL14 CCL3 CCL5 CSF1 CXCL12 EREG FGF2 FGF7 GAS6 GDF11 GRN GZMA HBEGF IGF1 IL16 IL34 IL7 INHBB LGALS9 MDK MIF NAMPT NRG1 NRG2 NRG3 PDGFA PDGFB PDGFC PDGFD PGF POSTN PROS1 PRSS3 PTN SEMA3B SEMA3C SPP1 TGFB1 TGFB2 TGFB3 TNFSF12 TNFSF13B VEGFA VEGFB VEGFC
Column: mmc4.xlsx-L-Rs_in_high-Unnamed_2

Genes (37): ALK AXL CALCRL CCR1 CD4 CD44 CDH11 CDH5 CSF1R CXCR4 EGFR ERBB3 ERBB4 F2R FGFR1 FLT1 FLT4 FPR1 HAVCR2 IGF1R INSR KDR LRP1 NUCLEOLIN PARD3 PDGFRA PDGFRB PLXND1 PTPRC PTPRZ1 SDC2 SDC3 SORT1 TEK TLR4 TNFRSF12A TNFRSF13C
Column: mmc4.xlsx-L-Rs_in_high-Unnamed_3

Genes (12): ANGPTL1 ANXA1 CCL5 LGALS9 MDK MIF NAMPT NRG1 NRG3 RETN TGFB1 TNFSF13B
Column: mmc4.xlsx-L-Rs_in_BMme-Unnamed_2

Genes (14): ACKR1 ALK CAP1 CCR1 CD44 ERBB4 FPR1 INSR LILRB3 LRP1 NUCLEOLIN PTPRC TLR4 TNFRSF13C
Column: mmc4.xlsx-L-Rs_in_BMme-Unnamed_3

Genes (56): ANGPT1 ANGPT2 ANGPTL1 ANGPTL4 ANXA1 AREG CCL14 CCL19 CCL2 CCL21 CCL5 CD70 CSF1 CXCL12 CXCL2 CXCL8 FGF7 FLT3LG GAS6 GDF11 GRN GZMA HBEGF IFNG IL16 IL1B IL34 IL7 LGALS9 MDK MIF NAMPT NGF NPY NRG2 NRG3 OSM PDGFA PDGFB PDGFD PGF PROS1 PRSS3 PTN SEMA3A SEMA3F SPP1 TGFB1 TGFB3 TNF TNFSF12 TNFSF13B VEGFA VEGFB VEGFC WNT2B
Column: mmc4.xlsx-L-Rs_in_LGme-Unnamed_2

Genes (38): ACKR1 ALK AXL CCR7 CD27 CD4 CD44 CDH11 CDH5 CSF1R CXCR4 EGFR ERBB4 F2R FGFR1 FLT1 FLT3 FLT4 FPR1 HAVCR2 IL1R2 INSR KDR LRP1 NGFR NPY1R NUCLEOLIN PARD3 PDGFRA PDGFRB PTPRC SDC2 SORT1 TEK TNFRSF12A TNFRSF13C TNFRSF1A TNFRSF1B
Column: mmc4.xlsx-L-Rs_in_LGme-Unnamed_3

Genes (20): CD70 CRYGC EGF FLT3 GRN IL16 IL1A IL2 MIF NAMPT NGF NPY OSM PROS1 PTN SPP1 TNF TNFSF12 TNFSF13B VEGFA
Column: mmc4.xlsx-L-Rs_in_LGme-Unnamed_8

Genes (137): ADGRE5 ADM ALCAM ANGPT2 ANGPTL1 ANXA1 AREG B2M BMP6 C3 CADM1 CADM3 CALM2 CCL14 CCL2 CCL5 CD46 CD6 CD69 CD96 CD99 CDH2 CDH5 CLEC2B CLEC2D CNTN1 COL1A1 COL1A2 COL4A1 COL4A2 COL6A1 COL6A2 COL6A3 COL9A3 CXCL12 CXCL2 CXCL8 DLL4 EFNA1 EFNA5 EFNB2 EFNB3 ESAM FGF2 FGF7 FN1 GAS6 GRN GZMA HBEGF HLA-A HLA-B HLA-C HLA-DMA HLA-DMB HLA-DPA1 HLA-DPB1 HLA-DQA1 HLA-DQA2 HLA-DQB1 HLA-DRA HLA-DRB1 HLA-DRB5 HLA-E HLA-F HSPG2 ICAM1 ICAM2 IGF1 IL1B IL7 ITGB2 JAG1 JAM2 JAM3 L1CAM LAMA2 LAMA4 LAMB1 LAMB2 LAMC1 LRP1B LRRC4B MDK MIF MPZ MPZL1 NAMPT NCAM1 NCAM2 NECTIN1 NECTIN3 NEGR1 NRG1 NRG2 NRXN1 NRXN2 NRXN3 NXPH1 OSM PDGFA PDGFB PDGFD PECAM1 PROS1 PTN PTPRC PTPRM RETN RIMS2 RPS19 SELL SELPLG SEMA3B SEMA3C SEMA3E SEMA4A SEMA6A SEMA7A SLIT2 SPP1 TGFB1 THBS1 THBS2 THY1 TIMP1 TNFSF10 TNR TNXB UBA52 VCAN VEGFA VEGFB VEGFC VIM VSIR WNT2B
Column: mmc4.xlsx-L-Rs_exposed_to_C-Unnamed_2

Genes (105): ABCA1 ACKR1 ALCAM ALK AXL BMPR1B C5AR1 CADM1 CADM3 CALCRL CAP1 CCR1 CD247 CD34 CD4 CD44 CD47 CD55 CD6 CD63 CD8A CD96 CD99 CDH2 CDH5 CXCR4 DAG1 EGFR EPHA4 EPHA5 EPHB1 ERBB3 ESAM F2R FGFR1 FLT1 FPR1 FPR2 ICAM1 ICAM2 IGF1R IGSF11 IL1R2 INSR ITGAL ITGB1 JAG1 JAM2 JAM3 KCNQ5 KDR KLRB1 KLRK1 L1CAM LILRB3 LRP1 MPZ MPZL1 MRC1 NCAM1 NCAM2 NECTIN1 NECTIN2 NECTIN3 NEGR1 NLGN1 NOTCH1 NOTCH2 NOTCH3 NOTCH4 NRCAM NRXN1 NRXN3 NUCLEOLIN PARD3 PDGFRA PDGFRB PECAM1 PILRA PLAUR PLXNA2 PLXNA4 PLXNC1 PLXND1 PODXL PTPRF PTPRM PTPRZ1 PVR ROBO1 ROBO2 SDC2 SDC3 SELL SORT1 SPN SV2A SV2C TEK TFRC TGFBR2 TLR2 TLR4 TNFRSF10A VCAM1
Column: mmc4.xlsx-L-Rs_exposed_to_C-Unnamed_3

Genes (45): ADGRE5 ALCAM B2M CALCR CALM2 CD46 CD6 CD96 CD99 CDH5 CHDH CRYGC EGF ERBB2 ESAM F11R FN1 GRN IGF1 IL1A IL2 ITGB2 L1CAM MIF MPZ NAMPT NCAM1 OSM PECAM1 PROS1 PTN PTPRC PTPRM SELL SELPLG SEMA3F SPP1 THBS1 THY1 TIMP1 TNFSF10 VCAN VEGFA VIM VSIR
Column: mmc4.xlsx-L-Rs_exposed_to_C-Unnamed_8

Genes (146): ADGRE5 ALCAM ANGPT2 ANGPTL4 ANGPTL7 ANXA1 AREG B2M BMP6 BMP7 C3 CADM1 CADM3 CALM2 CCL14 CCL2 CCL5 CD34 CD46 CD6 CD69 CD96 CD99 CDH2 CDH5 CLEC2B CLEC2D CNTN1 COL1A1 COL1A2 COL4A1 COL4A2 COL6A1 COL6A2 COL6A3 COL9A3 CXCL12 CXCL2 CXCL8 DLL4 EFNA1 EFNA5 EFNB2 ESAM FGF2 FGF7 FN1 GAS6 GZMA HBEGF HGF HLA-A HLA-B HLA-C HLA-DMA HLA-DMB HLA-DPA1 HLA-DPB1 HLA-DQA1 HLA-DQA2 HLA-DQB1 HLA-DRA HLA-DRB1 HLA-DRB5 HLA-E HLA-F HSPG2 ICAM1 ICAM2 IGF1 IL1B IL34 IL7 INHBA INHBB ITGB2 JAG1 JAM2 JAM3 L1CAM LAMA2 LAMA4 LAMA5 LAMB1 LAMB2 LAMC1 LGALS9 LRRC4B LRRC4C MDK MIF MPZ MPZL1 NAMPT NCAM1 NCAM2 NECTIN1 NECTIN3 NEGR1 NRG1 NRG2 NRXN1 NRXN2 NRXN3 NXPH1 OSM PDGFA PDGFB PDGFD PECAM1 PROS1 PRSS3 PTN PTPRC PTPRM RIMS2 RPS19 SELE SELL SELPLG SEMA3B SEMA3C SEMA4A SEMA6A SEMA6B SLIT2 SPP1 TGFB1 THBS1 THBS2 THBS4 THY1 TIMP1 TNC TNFSF10 TNFSF12 TNR TNXB UBA52 VCAN VEGFA VEGFB VEGFC VIM VSIR WNT2B
Column: mmc4.xlsx-L-Rs_exposed_to_CI-Unnamed_2

Genes (111): ABCA1 ACKR1 ALCAM ALK AXL BMPR1B C3AR1 C5AR1 CADM1 CADM3 CD247 CD34 CD4 CD44 CD47 CD55 CD6 CD63 CD8A CD96 CD99 CDH11 CDH2 CDH5 CSF1R CXCR4 DAG1 EGFR EPHA3 EPHA4 EPHA5 EPHA7 EPHB1 EPHB4 ERBB3 ESAM F2R FGFR1 FLT1 FPR1 GLG1 HAVCR2 ICAM1 ICAM2 IGF1R IGSF11 IL1R2 INSR ITGAL ITGB1 JAG1 JAM2 JAM3 KCNQ5 KDR KLRB1 KLRK1 L1CAM LILRB3 LRP1 MET MPZ MPZL1 MRC1 NCAM1 NCAM2 NECTIN1 NECTIN2 NECTIN3 NEGR1 NLGN1 NOTCH1 NOTCH2 NOTCH3 NOTCH4 NRCAM NRXN1 NRXN3 NTNG1 NUCLEOLIN PARD3 PDGFRA PDGFRB PECAM1 PILRA PLXNA2 PLXNA4 PLXND1 PODXL PTPRC PTPRF PTPRM PTPRZ1 PVR ROBO1 ROBO2 SDC2 SDC3 SDC4 SELE SELL SELP SPN SV2C TEK TFRC TGFBR2 TLR2 TNFRSF10A TNFRSF12A VCAM1
Column: mmc4.xlsx-L-Rs_exposed_to_CI-Unnamed_3

Genes (47): ADGRE5 ALCAM B2M CALM2 CD34 CD46 CD6 CD96 CD99 CDH5 CHDH CRYGC EGF ERBB2 ESAM F11R FN1 HGF IGF1 IL1A IL2 ITGB2 L1CAM MIF MPZ NAMPT NCAM1 OSM PECAM1 PROS1 PTN PTPRC PTPRM SELE SELL SELPLG SEMA3F SPP1 THBS1 THY1 TIMP1 TNFSF10 TNFSF12 VCAN VEGFA VIM VSIR
Column: mmc4.xlsx-L-Rs_exposed_to_CI-Unnamed_8

Paper: PMC13330072
